Paper: PMC13049730 (part 1 of 2)
Source: Rummagene, which extracts columns of genes from supplementary tables. Genes are given as human symbols even where the study used another organism, and not in the table's order.

Column: 12888_2026_7895_MOESM2_ESM.xlsx-Table_S7-Table_S7_PLS1_set_with_significantly_positive_z_scores_derived_from_PLS_regression
Genes (1085): GCLM, IL1RAP, CHD9, ATP1B3, AGO1, MAP3K6, PRAG1, ST3GAL6, HSPA4L, NGLY1, TAP1, FCHO2, POPDC3, JAK1, JDP2, CRYBA2, SEMA6D, NR2C1, PTK2B, HTR1F, NR1D2, ESRRA, SORT1, UPP1, NAPEPLD, SLC38A9, ASB13, MAGEL2, LIN28B, FADS6, PDIK1L, TTC39A, HSPB6, HS3ST5, ZBTB21, C17orf75, RBBP4, LRRC8C, EML2, PTGR3, WDFY3, CAST, CLMN, CNDP1, DIP2B, CIT, IFNLR1, L2HGDH, CCNB1IP1, BCAT1, CASP8AP2, HSD11B1, RTKN2, CCDC136, FKBP5, PPIE, ZNF718, FAM222A, PCGF1, RELT, DACT2, RSKR, KRIT1, SAR1B, ARL5B, RGS7, ACSL3, CAPN3, DCLRE1A, ELMOD3, MYO15A, SLC20A2, MYOT, GPLD1, SCLT1, RWDD1, TFB1M, SLC25A17, WASHC4, PEG3, ARLN, CDR2L, PVALB, ARG2, ZIC1, RGL2, DDX3X, RAB37, TNKS, AK2, ESRRG, GLCCI1, GABRA1, USP31, MINDY3, TOX2, CHML, LRPAP1, BHLHE41, LUZP1, NR3C1, PPM1B, NAA16, CLMP, SLC45A4, STPG1, INPP5A, TIAM2, CARS1, CCDC25, MLYCD, HR, OSBP2, FZD6, IDS, SLC35A4, ASCL1, PNLDC1, ELMOD2, UBAP1, ZMYM4, ZNF358, TAF2, PNPT1, TRMT10A, ZNF284, SERPINB9, SPAG4, KCNK12, TCF7L2, AIRIM, MOGAT1, NTPCR, MTFP1, FIGN, AR, TFAM, ZMAT4, DEXI, SUSD5, NKX3-1, CLK3, CCDC39, PPARGC1A, ABTB2, ELAVL4, MTO1, MAP3K13, MRGPRF, TTC21B, AKAP12, EPB41L3, PELI3, INTS9, SHMT1, PPA1, CFL2, FRMD5, TMCC2, KLF9, STAMBP, ACVR1C, PIF1, PLXDC1, FH, SLC39A13, DAZAP1, DIS3L2, ERMP1, CA7, AARS1, TFB2M, PRH2, MTPAP, NFATC3, SLITRK3, HAT1, HSBP1L1, ZNF487, ZBTB1, MFGE8, GALNT6, SKIDA1, ZNF362, CAMTA1, SMCO4, TSHZ1, GSAP, RCAN2, SUMF2, AUH, IMPA1, TMEM69, NCOA3, VASH2, ABCF2, EMSY, CTXN3, IGFBP2, MKNK2, APIP, YIPF5, ERCC4, AMPD3, ZGRF1, MID2, PIGC, GLRX, ASPNAT, KIAA1614, TBC1D30, SCRT1, ATP2B1, WDR91, SDHAF2, SLC4A8, MAP4K2, FLYWCH1, ZFYVE16, STARD10, PCNA, CTTNBP2, KCTD9, RPH3A, TSPAN9, TADA2B, BICD1, SNRNP40, NRG1, LYPLA1, EPHB6, POGLUT1, KREMEN1, PPP1CC, SNAPC3, PLOD1, STAU2, HAPLN4, RGS6, MIMS2, COG2, ABCA6, ZNF124, NFKBIZ, NCALD, ZNF653, TCHP, JAKMIP3, CDKN1B, MYH7B, NUDT22, NXPH3, SESTD1, MRPL15, STK26, RND2, NOVA1, LTN1, AMOTL1, SLC38A1, ST13, FGF7, GLS2, XYLT2, FRMPD4, SLC25A40, NIPA2, TMEM38A, FBXO33, FGF13, KBTBD2, PDP1, KIAA1958, MRS2, ATP1B1, ZBTB5, PPM1H, CTSZ, TRIM7, PAQR8, ANKS6, NEFH, SPRING1, NTN4, ATRNL1, NDRG3, SNRPA1, RICTOR, LAPTM4B, ACER3, TSEN2, FBN1, CLGN, NSG1, TAS2R30, GNPAT, TRIM44, DENND4C, IGSF1, NAP1L1, USP16, EGFR, ZNF223, PCDH12, PLA2G5, OPN3, RASD2, SLC2A8, ST8SIA1, SRSF1, CEP152, KLHL20, VEZF1, SOAT1, VMP1, FASTKD1, SNRK, SOCS5, ROCK2, RTN2, ZNF250, TTBK2, SHD, PARP8, CD99L2, WWP1, MTUS1, SLC12A2, KCNC1, SACM1L, ZYX, RHBDL3, GAPVD1, ATP2B3, IFIT5, PCP4L1, SPART, CLOCK, SMIM13, DEPTOR, LY6D, GZF1, PDP2, OSBPL5, ZNF365, PAN2, USP13, METAP2, BTBD8, MPP1, TMEM14C, HSD17B4, CCDC126, MRPL16, LRRC8A, CRABP1, CISD2, SLC19A2, FGD5, ITPK1, PPA2, AOPEP, TDRD6, CDADC1, ABTB1, NEB, NSUN5, CLEC2L, RPF2, SORL1, UBA3, NAP1L2, CNOT6L, TIGD3, CASP3, ZNF281, FMR1, LMLN, NUB1, URM1, DENND2D, NR1D1, LRCH1, CORO6, CORO2A, PHKA2, PDE4A, MAGED2, ERRFI1, GREM2, SEMA7A, ABHD17B, COX7A1, CRISPLD1, RASSF4, CDS1, DCPH1, TXNDC15, SLC9A1, TIAM1, CNKSR3, PHYH, PLCB1, FES, MTDH, TIAL1, ZNF322, B4GALT6, MRPL22, KDF1, H1-0, SLC14A1, SPTSSB, RCC2, VEGFC, TMEM229B, IGDCC3, RANBP17, PIK3R4, MAPK10, SEC14L5, RAD54B, LIN9, PTPN4, RAMP3, ATG16L1, FLT3, GRPEL2, ZNF280D, MSRB3, CEP85L, STAT4, NIPAL2, ZBTB16, STARD9, PPP1CB, ZBTB34, ESYT1, MAX, INTS8, IFFO1, CYB5R4, TRPM3, ATOSA, SLC39A14, SLCO4A1, RRP12, ETV6, KIF9, RC3H1, RBAK, TFEB, ENDOD1, ITGB1, NREP, TNRC6A, UGP2, HECA, ALDH1A3, ODF2, NARS1, APOL2, TMEM87A, GSTT1, RAB24, FAM217B, TRIM37, PAG1, ACYP2, IGIP, TBCE, SCAF11, NT5M, FAM222B, C9orf72, FBXL4, ACAN, PLA2R1, OTULIN, SLC25A15, KLHL24, SLC25A37, RMI1, BHLHE40, PLCD4, OXNAD1, FEM1C, REPS1, ZNF143, TMEM237, VPS54, UBE2QL1, MMP15, SV2A, TUBD1, WDR33, SLC31A2, CTNNB1, PCDHB10, TBC1D4, SIRT4, CKMT1B, GUCA2B, MAP6D1, ARMC8, DCBLD2, SKA2, SNCAIP, GPR158, SNTG1, ECM1, PPTC7, CCDC146, FSTL1, MAP9, OMG, SETD7, TMEM81, DHX32, EHBP1, SUGP2, EYA4, ARID5B, LAG3, TMEM229A, SCN1B, MIX23, EMB, HCN2, ACSL6, SYT15, C4orf33, CTSC, OMA1, DNAAF2, KLHL15, FUNDC2, INPP5F, INA, TRPT1, HCN1, CSDC2, PPIL3, METTL18, ABCD2, MRPL34, NEXN, SDHA, BBS7, ING3, PIM3, TMEM184C, CRY1, FAM43A, GADD45B, CHI3L1, TMEM165, TRIP11, UGCG, BRINP1, FBLN7, ASTN2, TBK1, N4BP2L2, TIGAR, ANKRD65, KCNC3, LDLRAD4, MXI1, CLEC16A, SMIM3, SPECC1L, XKR9, MON2, INTS12, USP6NL, BEND6, DYNC2H1, EPN3, SRA1, BMAL1, MARF1, GDPD1, FSTL4, PLAGL1, STRBP, CCDC184, PRPS2, MPC1, PDPN, GPAT3, SMG9, CTIF, RET, STX19, PRKCB, YARS1, CEP192, NKX1-2, USF2, ANKRD2, CDYL, ADAM23, MYOZ3, METTL24, SSH3, GLIPR1, GPR108, CS, CHGA, SLC47A1, TAS2R10, PACSIN2, TMTC4, ATP4A, LRATD1, TMEM50B, SH3BGRL, ZFP91, NT5DC1, ENTPD4, XBP1, TBC1D19, ANK1, GLRB, RORB, EMILIN3, USP33, SLC5A6, CDKL1, DNM3, MFSD1, ZMYND8, FAM43B, MRPL47, CDK2AP1, PJVK, SPATA6, SLC46A3, SDSL, IPCEF1, STRN, ZNF385A, QPCT, PINX1, RNF168, ELMO3, KCNA3, KCNAB3, SPSB1, COL9A3, ARID4B, FGF9, VWA8, SGIP1, ANO4, CELF2, VAMP1, UVRAG, CAMK2G, EPB41, CNST, NDUFB5, FGF18, ADAMTSL1, BCO2, OSBPL6, NFYC, FGF12, FAM135B, RILP, VWC2, SYS1, DHX35, LARP4, DIPK2A, THSD4, LRPPRC, TMEM35A, TOR1AIP2, KIT, POLR3D, SCN1A, RFPL2, FBXO32, ADRA1D, KCNJ3, TBC1D16, ANKRD29, THEMIS2, TGM1, BPNT2, LGI3, FNDC5, TSLIG1, ZDHHC5, DENND4B, SDR16C5, MOCS1, INSR, GOLGA6L10, SLC67A2, INHBA, DSCC1, OGDHL, PSMD12, CADM4, PEPD, POU3F3, EXTL2, NUDT8, SPOPL, UST, BRSK1, GALNT12, BCL3, ADSS1, PLCL1, HIBADH, ADAMTS5, CPLX1, DENND5B, SRPK1, SYNDIG1, GARIN5A, SCAI, CHRNA2, FDX1, HTATIP2, ZC3H11B, RASGRF1, TRIM26, TMEM127, ZNF165, PLPP1, TAF12, ANKRD9, PRSS16, PRDM2, EEPD1, SLC17A6, DYNLT5, XKR6, PLEKHF1, RPGR, DYNC1LI1, SRXN1, COL4A4, NXPE3, GPR137C, KCNA1, PANK1, ZSCAN9, PLEKHA6, GPR4, RIMKLA, FAM216A, TAS2R14, NOAZFP, THAP10, ATP1A4, SPHK1, RNLS, ZFHX2, TRMT61B, NUDT5, LURAP1L, SORBS3, SLC38A2, MBNL2, PIK3CA, MCF2, ATPAF2, PDIA5, SYCP2, TNIP1, CAMKK2, ERICH5, SAP30L, PLEKHH3, PCSK1, ZNF383, C6orf47, IP6K3, B3GNT9, GADD45A, FRAT2, TRPC3, PARM1, KMT5B, CPPED1, ANKH, ANKFY1, RERGL, VAV3, RHOBTB2, GPCPD1, SPECC1, UBXN10, TDRD3, EEF2K, DIRAS1, GNPDA2, TTC39B, STEAP2, HHIP, GAS2, ZNF493, KCNA2, RALB, AIFM3, CCNT1, DDIT3, MAP1LC3B, ABTB3, SMC2, RBM41, CPXM2, PDE10A, ZFP14, TARDBP, PAQR9, GPATCH8, PLEKHG1, LYSMD4, MX1, RALGAPA2, ASAP2, HLTF, LYPD5, SLC16A6, MAT2B, CAPS2, SEC62, SCN4B, PNISR, MGARP, CITED2, EFR3A, RPP25, CPNE9, DPH3, FNDC4, POU6F1, SV2C, AZGP1, ZNF630, DENND1B, REPIN1, RRM2B, HOMEZ, TDP2, GGA2, USP8, TRMT9B, TANC1, FAR2, SLC38A11, PRMT7, MGST2, HS3ST1, ATP6V0A2, TRIM35, IMPA2, PFKFB2, ARHGEF11, ZNF641, DCPS, TRANK1, DEFB131A, ZSCAN29, EIF5, DOK3, ATF4, NAALAD2, RGS16, GRAMD1B, ATXN1, TAF3, DND1, HERPUD1, CACNA2D2, JMY, NDUFS1, SERTAD4, RADIL, ELOVL4, YTHDC1, ICA1, CERK, PCP4, LCA5, PDCL3, USP45, PREP, IQUB, DMKN, OSBPL1A, EIF5A2, LPCAT4, TEX264, UBL3, HEXIM1, FAM162B, RORA, METTL25B, MICU3, NFKB1, PRIM1, SRFBP1, ENPP5, GLRX2, FGFR2, SLC25A5, GRIP2, ITPR1, RNF6, PLCB4, ADD1, MYC, OSGEPL1, CHD6, HS6ST2, KCNJ14, TWNK, NIPA1, MROH5, KCNS2, NFIX, ANGPTL2, ATP8B2, CTSK, MPZL3, CDKN2A, EIF4G2, SLC8A1, ZC3H10, CMYA5, HPN, INPP5J, NUDT6, GABRD, KCNH6, EXOG, CDH7, PDE4B, SLC24A2, RASGRP2, KCNB1, ZBED5, SYT2, GK, KCNS1, ZCCHC8, NFIC, SNAP25, SMARCD2, OSBPL3, PPM1L, DCUN1D2, C1RL, CPAP, CACNB4, NEU4, FAM110A, GTF3C3, COQ3, TRNP1, STARD5, NR3C2, FAM78A, MTHFD2, JAM2, KALRN, NFATC2IP, RUNX2, UCHL5, IDH3G, DCP1A, KBTBD3, RBKS, CCNI, SMPX, CAB39, CYP20A1, PDS5B, MYO1B, SPHK2, ABCG4, KLF12, RSRC1, HMBS, GALR1, CCDC47, G0S2, FRAT1, ARHGEF10L, STS, LRRC49, ZNF576, HSPB8, RAB11FIP5, SZT2, SLC39A8, CDK14, LRRC8D, MAP3K9, IP6K2, GRIN2A, EDNRA, MCF2L, EIF4E2, SLC25A12, DNAJC22, ATP5F1B, ELAPOR2, FOXN3, RNF157, ONECUT2, BSDC1, ANKRD34C, MTIF2, NSRP1, PMEPA1, MED11, TGFBR1, NUDT12, SDHD, TMEM132E, PNKD, NAP1L3, RWDD2B, TIFA, CREBRF, ITM2A, DCLK1, DLL1, KITLG, TMX4, POU3F2, ADCY8, DNAJC4, CDC42EP3, SYNE4, SLC12A5, PPM1A, RBMS1, ABHD6, FAM20A, ARHGAP9, ZFPM2, PURA, ITSN2, P2RX6, RELL2, HES6, SLC16A7, ANKRD27, RAB3GAP2, KIF25, RALGAPA1, DPY19L4, YBEY, ANO5, ADM, TMEM132C, CDC42BPA, NTAQ1, PTH1R, ZDHHC2, POU6F2, GNAS, RABGEF1, JADE1, SNRNP35, ARID2, TIMM21, NUP160, NEFM, GPR161, TAF4B, PIP4P2, PRKCA, NCAPD2, POMT2

Column: 12888_2026_7895_MOESM2_ESM.xlsx-Table_S8-Table_S8_PLS1-_set_with_significantly_positive_z_scores_derived_from_PLS_regression
Genes (1345): LIMD2, LAMP5, RASL10A, ELL3, LXN, GDA, NOL4, SLC25A23, SYT10, CELF5, SPICE1, SNX7, KLHL1, PNPLA4, TSPAN4, STK25, MARCO, RXRA, TBC1D24, PAFAH1B3, HACD4, HGF, HRK, MMP16, TTC9B, CREM, SPPL3, ANOS1, RRP7A, AHRR, LCP1, RASGEF1C, PUF60, RNF150, GPNMB, FOXF2, LMO3, LRRC2, CCBE1, NHP2, DBN1, RGS22, GDF15, EIF4EBP1, SIL1, RASAL1, GGTA1, NIPSNAP3A, ZMYM3, SIN3B, ATP5MF, SLC17A7, OTUB2, KIRREL2, PRRC2B, SORBS2, OGG1, RNF187, MPP2, PIP4K2B, OPTN, NDUFB1, DUSP18, TSPYL2, CD6, PALMD, PLXNA1, MAGEH1, KRT14, B4GAT1, DCAF4, GGN, AFF2, PTGER3, ATOH7, HTR2C, RILPL1, COG1, RAC2, DYRK2, TTYH1, SPRN, AP5S1, PPM1N, PGAP1, RNASEH2C, GATB, PSD3, LYPD1, CACNA1H, KCNK1, SLC26A8, FEZF2, NIBAN2, VPS37C, SLC8A2, DRC1, SYNPR, COMTD1, FABP3, FZD1, PDYN, SOBP, CTC1, PTRHD1, EPHA5, PALM, IFT22, GNB1L, CD24, PPP1R9B, TMEM18, NECAB2, HTR4, CCDC6, ERC2, TMEM263, FYB1, DACH2, IFI27L2, FOXJ3, GPC4, IL33, ARHGAP6, SCAPER, MALL, TMSB10, NOVA2, ADCY7, ONECUT1, LSM7, CORO1A, RYR1, KCNG3, B4GALT2, EXD3, CACNA1E, TSPOAP1, INTS4, NECTIN3, MAPK3, MEDAG, FANCG, SMARCD1, ARHGAP28, CALHM2, HCFC1R1, TUBB6, SPATC1L, MEAK7, CNTNAP3, B3GNT4, SH3BGRL3, CDC6, PJA1, RBM8A, SEM1, TMEM43, PHLDB3, ZSCAN18, DPYSL4, NAGK, ZC3HAV1, CALHM6, AMIGO2, FABP5, S100A10, CHCHD6, COCH, CHST15, FZD3, TOX3, PCSK5, SLX9, BORCS7, LMCD1, C19orf12, GPR68, SSC5D, GLT8D2, VAV1, APAF1, PLAAT1, PLCB2, CES4A, RAB32, FABP7, FAM181A, MESP1, ORC6, AKAP5, SOWAHA, NUDT2, NETO1, TIMM10, KLF6, FNBP1L, MYO16, CDO1, FDPS, DCAF5, DISP2, NUPR2, FDXR, RSPO3, UMPS, BEGAIN, EDF1, TRAPPC2L, RGS4, SLC26A11, MZT1, MTMR3, SGSM2, ARL10, SLC16A2, COPZ1, PDGFRA, BBLN, HSD3B7, SCARA5, ISOC1, EFHB, SLITRK1, WDR25, SYT17, VSIG8, NELFE, POLR2G, FAM171B, RGMB, EMID1, FAM229B, KCNT2, BCS1L, MCM3, PRDM12, IDNK, TOMM6, NIT2, PTGER4, PSME1, CPE, RIMBP2, TMEM61, B9D1, LRP1B, MAPK11, TBC1D26, ADRA2C, CCNH, DMD, BEX1, PANX2, DENND1A, ZNF697, SSC4D, NWD2, SIVA1, TIMP1, ARPC2, TMSB4X, PTPRA, PITPNM2, UHMK1, CPT1C, LRRC57, H2BC12, DPYSL3, P3H2, GCNT1, CDH9, ARHGAP4, BBC3, MACROD2, RTN4RL2, LDOC1, PLB1, SHISA5, CNIH3, ICE1, BLOC1S1, TG, TAGLN2, TXNL4A, KCTD12, CAPG, EEIG2, PCDH8, GMFG, EGR3, GLOD4, AP3S1, TDRD9, GNG10, TOPBP1, SELENON, SNCA, PCDHGC5, CIB1, CAP1, EIF3D, STX1A, CCDC85C, CCKBR, MRPL37, CADM3, CLEC4G, HES5, MYL6B, MPP3, GABRA3, SUMO3, SCPEP1, ANXA11, CHD3, ZDHHC23, FCGBP, TMSB15B, PNMA8A, MYADM, PDE2A, RGS14, SLA, ERFE, FPR1, WNT10B, FUOM, AK5, HTR3B, PERM1, TBC1D13, PRSS1, CYB5R1, TRH, ANK3, SNTG2, EIF6, WDR17, ATP9A, TNNT1, GMIP, BSN, EGR4, UBL5, TMEM150C, MBLAC2, SCN7A, C11orf97, LIG1, POLR2L, STAG3, NKAIN4, PAX6, SYTL5, ST6GALNAC6, FAM117A, HMGCR, METTL9, COL5A3, OCA2, FREM3, ISLR2, TAFA1, ZDHHC24, ITGB7, ME3, METTL26, CACNA2D1, HOPX, NR2F2, NOL4L, AKR7L, DIAPH2, ADCK5, RFC3, UQCR11, FAM151B, TRPV2, PLPPR4, NKAIN2, ADGRB3, CD52, MAN1A1, SRSF12, CSPG4, LDHD, ASPHD2, RASL11B, HHIPL1, IKBIP, EXOC6, CKS1B, FKRP, IGFBP5, LIMS2, DENND2C, ENC1, PSENEN, PCYOX1L, ANKRD6, MGRN1, CPAMD8, SMKR1, CLDN4, SH3BGR, NNAT, MYL12B, DNAJA4, DYDC2, MANEAL, PALM3, ARL4A, NUDT14, LSM4, ALPL, ARL16, FOXG1, SCN3B, STAT6, ZNF436, EFNB2, ISYNA1, C1orf115, PSMB7, SNRPD3, EDN1, ERBB2, CFAP119, RIN1, PPDPF, KCNQ1, FAM174B, PTER, SSTR1, MRPS10, EPOP, SARNP, ANKRD30B, PPP4R4, MYRIP, CDC42BPB, GPR150, ARL15, NKD2, NCAM1, WNT7B, STIM1, PPIL6, NEUROD2, YWHAH, CISD3, DHDH, ZMIZ2, APMAP, PEA15, ZNRF4, TUBB8B, RNF181, UBE2S, CRLF1, JPH1, HNRNPC, TMEM108, GPR88, MAPK8IP1, TIMP2, ALKAL2, TMEM234, SERTM1, C1orf226, ATP2B4, CHTF18, MORN3, PGM2L1, POLR3GL, GLRA2, ZSWIM9, XYLT1, TAC3, PTDSS1, RPL12, C12orf75, ZNF575, FAM187A, CENPP, SLC2A12, SEMA4A, GABRE, RMI2, ENTPD6, ITPRIPL2, IGF1, MRAS, TRIM17, PINLYP, RAP2B, ACTR1A, PID1, ZNF215, SLC35F2, ATF7IP2, DYNLL1, CFAP276, WDR54, NUDT11, INAFM1, HPCAL1, CCDC148, LTBP4, LRRC73, BCL2A1, C2orf80, NLE1, WASHC3, LSP1, CACNG3, ZNF831, TZMP1, FHOD3, UBA52, ACOX3, SUB1, CTBP2, CCL28, CEP72, SMIM10L2B, NPHS1, RTP1, PYCARD, RASAL3, TCAP, SLC2A14, SSBP2, KCNA4, GNPTAB, RPS6KA2, NDUFC2, CD84, GPR6, UQCC3, PSMD1, DNAH5, DGKB, SSBP4, RADX, TUSC3, LSM3, NPTXR, DDN, TBXA2R, LRRC3B, PWWP3B, PSORS1C1, CHP2, LY86, TCTN1, SNAP29, VIT, NPPA, SLC30A3, GNAZ, OST4, PCDH17, PTPRF, ABHD17C, PACRG, SUSD1, PRAF2, DDX54, CYB5D2, PACS1, SOX4, TMEM200A, JPH3, ASCL2, WDFY4, RBFA, BCKDK, SPATA18, SIGIRR, PPP1R18, NTNG2, ADCY2, DOC2A, EDARADD, SUFU, C2orf69, RNASEH2A, SNTB1, TNFSF12, FADS2, C8orf58, NACC1, GRM1, GPRC5C, HSD11B1L, PLPPR2, NPTX1, SYTL2, CMSS1, FBXO17, ICAM5, PSMB1, PRKCD, HBQ1, E2F5, PCDH19, TRAIP, FZD2, IFT25, KLF8, CPVL, CGREF1, TLN2, PNCK, UBE2Z, IQSEC2, ZRANB3, PKD2L1, HSPB3, ZMYND15, P2RY6, OPRK1, HYI, RIIAD1, SLC1A4, DGKG, ADGRV1, ARHGDIA, SLC4A3, RIPOR2, NANOS1, SMARCA1, WDR6, ITPKA, TMEM107, CEP15, LYPD8, RGS12, LY6H, TMEM176B, KLHL35, CALML3, TUBB2A, FBXO2, TMTC1, UFM1, PCED1B, MR1, EFNB1, RPL39L, NTSR1, NMT1, ADGRG1, FNDC9, BLVRB, RUNX1T1, ECHDC3, ABCB6, PRKAA2, SLC26A4, NHLRC1, NR4A2, MOB1B, GNB4, DSTN, GAR1, IL3RA, ADIRF, LRRC7, OVOL2, GLRA3, CCDC112, SMIM24, PRR36, KXD1, TINCR, VAT1L, SOCS7, C1QTNF12, ERICH3, HTR1A, AFAP1, UPP2, COL23A1, PDGFC, GSKIP, MRPS25, SLC17A8, NUDT18, GOLM1, EMC3, PTPRR, APBB1IP, GRIA1, TNIK, CCT5, BTG3, FHIP1B, FXYD6, UCHL3, THRA, SLC39A4, CNTN1, SPRY1, CFAP90, OBSCN, CLPS, AQP5, DNAJC12, SMARCD3, RALGPS2, IGFN1, ADM5, STON2, APTX, ELFN2, BTC, RPS10, VEZT, PTGES, HECTD2, NKAIN3, MCUB, CDKN1A, WTIP, C2CD2L, CEP83, CFD, SLIT1, ADAMTS19, GPM6B, SLC30A10, SNRNP27, IL13RA2, GNG2, PTCHD1, NSFL1C, COPS6, ZNF727, TYRO3, SLC16A8, TFEC, S100Z, MRC1, JUN, NEURL1, YWHAZ, CELF4, CENPVL3, DPF1, DTNBP1, USP11, GLDC, SLC2A4RG, ZNF541, DIRAS3, KRT17, NEUROD6, CCDC71L, TMEM233, TIMM13, SPATA33, TLL1, ADRA1B, LYRM9, DOC2B, MAGED1, GRP, VPS37B, CHID1, DLG2, NR4A3, CCNA1, ZNRD2, RARS1, ASIC2, TMEM132D, STUM, TFPT, MLF1, RHBDD2, SPINT2, MANF, KLK7, GPSM1, LINGO3, ASB5, NICN1, ST6GAL2, PDGFD, WIZ, HAPLN1, NEURL3, SLC27A5, ARB2A, TIMM8B, ATP5ME, TMEM53, ZNF391, CCDC28A, ACOT2, B3GALT6, SLC39A10, GPM6A, RIPK2, TSEN34, AHCY, PNMT, LRMDA, CFAP44, TBC1D14, NBDY, RAB36, TP53I11, GRIK2, DDAH2, GPR83, MCFD2, NCAM2, RUSF1, AP2A2, TEKT2, SERHL2, CEP170B, RPS18, SAP30BP, RHEBL1, NUTF2, LRRN2, RTBDN, VSTM2L, KCTD10, RBP4, XKR4, ZMAT2, QTMAN, GABRB3, IL1B, OXCT1, ADAP2, P2RY12, GNB2, LRRC4C, PSME2, PYGL, GARIN1B, PCDH20, C8orf34, EMP3, SAXO4, SFTPD, GRIN3A, WFDC1, CPNE6, TENM3, GLP2R, WIPI2, FANCL, MILR1, NDUFS6, TPM1, GMFB, PPP1R1A, KCNMB2, ZFP36L1, KCNK2, PGAP3, GRIN2C, ARHGDIB, GSTM5, CXADR, S100A6, CNTNAP3B, KCNG1, PKIA, TUNAR, PDE1A, IL34, WFS1, MAPK1, MOXD1, DNAJC2, EPCAM, NADK2, CAMKV, PPEF1, TMEM17, BATF3, INTU, IL12RB2, MORN2, SLC27A2, CABCOCO1, SNRPC, DAPL1, PRMT2, UQCC2, KIF21B, EPHA10, RBBP7, AGPAT1, PSMB6, OPN4, TAF10, ZNF706, SMAD2, THAP8, SEC61G, TDRKH, CCDC3, VWCE, PIANP, PRSS2, ZCCHC17, CELF6, METTL5, LY96, ACKR1, BABAM2, RNASET2, ARHGAP33, FIGNL2, SHF, SLC60A1, DCAF15, YJEFN3, SLN, ACTR3B, ZFR2, SOX5, GABRA2, C1S, DNAJA1, MEIS3, EBP, CDH4, NUPR1, DUSP14, MRTFB, HCST, FAM120AOS, TMEM54, THTPA, ATP5MC1, TRAPPC9, MSANTD1, SMIM10L2A, GTF2H5, DLL3, CCIN, TOM1L1, CFAP251, DEAF1, MAD2L2, CMTM8, JPH4, ZCCHC12, P4HA2, RASGEF1A, VIM, SFMBT2, DNAAF4, RUBCN, TCEA3, AGAP2, FBXO15, PRKCG, SHISA9, MYB, CNRIP1, EHBP1L1, KRABD4, TMEM181, CDH10, FDX2, F12, ZMYND10, CFAP52, MDGA1, EPB41L4B, SCGN, NUMBL, STK32C, ADTRP, IFI27L1, ASXL3, ARMCX1, MYL5, ARPC3, RPL36, GHR, SOX11, FERMT2, NBEA, BIRC3, STYK1, NPDC1, BRWD1, CNR1, PYCR3, KCNN3, ACADL, MOSPD2, GGCX, IGSF23, FAM241B, LMF1, C1QL3, C1QL2, ZCCHC18, PHPT1, CABYR, ISG15, TRIM24, DERL1, PEG10, MBOAT7, KCNE4, CHMP2A, PEX10, ANXA1, FAM149A, E2F3, GPD2, DGKA, DIO2, NABP1, TIMP4, ARPP19, CD8A, DHCR7, TMEM170A, ANO3, SAMD9, ACKR3, NPM3, SST, DHX58, MTCH1, AMZ1, SLIT3, POLE4, PEX19, ARHGAP36, NDUFAF8, PGAP2, CDH3, ZNF229, KDM1B, CCN2, VXN, FBL, CSGALNACT1, NAA38, PLAC9, FILIP1, SSTR2, C1QL1, ZDHHC12, SLC7A4, MTA3, CPNE5, KLHDC8B, PNPLA3, C1R, ACTR3C, SEMA3D, KCTD4, SF3B3, LRRC56, PTS, TYRP1, CCDC90B, MAST3, PBX4, VPS26B, TMEM158, CYP46A1, DDA1, CSF1R, PUSL1, CEBPA, GRK6, ZMAT1, AKR7A2, JAKMIP1, NR2C2AP, CENPW, PLXNC1, DUSP28, CA11, CHMP1A, ACVR2A, RSPH14, A1BG, ZNF677, SDK2, YPEL1, ERLIN1, HPCA, HENMT1, LRRC36, GNAQ, TNFRSF11A, MAPK7, PKP3, TXLNB, TMEM176A, HES1, TMEM185A, CANX, GPR27, GUK1, RSPH9, ANKRD50, JADE2, PRSS3, TWIST1, COL21A1, NFKBIE, HGH1, BAIAP2, ENOX1, KCNMB4, DNAL4, MRPL49, FKBP1B, TBCD, ENO1, NPY1R, MAFG, NRN1L, RAPGEF4, CRYM, PLCE1, NEURL1B, GNG4, SVOP, MPV17L2, TMEM130, GPRIN1, GGCT, GRM8, LIPT2, ALCAM, NPY5R, RAB40B, KLK10, GSTM3, KLK5, SLC25A22, CPNE7, GABRB1, IGSF22, BPHL, BAIAP3, GOLT1A, GABRA5, PGRMC1, ANO2, ALOX5, OR14I1, SLC22A9, PPM1M, SNAPC5, PON3, RAPH1, LOXL1, HRH1, CDKN2D, FOLR2, FZD8, CNGB1, PHF24, COA8, FKBP1A, CFP, DHRS2, TNNI3, TKFC, COPS4, NEDD4L, STOML1, MIF, SMAD3, POC1A, SIDT2, ROMO1, FTH1, MT1G, SMIM29, TRIM71, CYS1, ACOT8, EFNB3, DYRK3, STX12, GRID2, ARRB1, SPON2, TRPC4, SULF2, CYP26A1, ADAMTS9, ZNF226, FSTL5, ZFTRAF1, MARCKS, DNAH2, SMAD1, MYH7, GRAMD4, PRSS35, CAPN12, TGFBR3L, CTXN1, NPY, DRAXIN, SIGLEC11, TAC1, GSS, BYSL, MZT2B, C1orf50, TATDN2, MCTP1, PDS5A, ZNF521, MMD, C6orf118, CHRDL1, HPCAL4, CIB2, VSIG10L, BFSP1, PRPH2, PYDC1, RPL29, FARP1, COA6, ZNF580, LDAF1, MLIP, PCBD1, TSTD1, INKA2, FAM110C, PRR5, SRRD, SYN2, COL16A1, CETN2, AP3M2, WDR86, TPI1, NFIB, HBZ, JPT1, CNTN3, RAB27B, ACAT2, CA10, NECTIN2, TXN, ATP6V1C1, TRIB3, DUSP23, C2CD4C, GPRASP3, HBM, P2RY13, LIN7B, TEK, PYCR1, ARPC5, CPLX3, PTCH1, SGSH, SH3RF1, CACNB3, TMEM120A, DNAH14, BTBD9, TAMALIN, NUDT10, ARHGEF28, UQCC5, PHF13, RILPL2, DDRGK1, PSMB2, TRIM27, SQLE, PDRG1, NPB, CASP5, SCN9A, ZNF449, KLF10, FGFBP3, RGS20, MT2A, CRIP2, FOXRED2, PET100, RRAS2, LUZP2, PLPPR3, SH3GL3, CMIP, NISCH, INKA1, PMVK, TMEM196, RPL27A, MFSD12, JMJD7, PTRH1, RNF7, EMG1, DNAH12, ST6GALNAC5, LRRC42, GLI1, RESP18, LARGE1, DOK6, ARX, TECPR2, DOK1, TCEAL9, VPS37D, SEMA4F, PELI1, DACT1, SKAP2, MZT2A, TM2D3, TAMM41, COG5, RSPH1, RLBP1, CD63
